Source: Rummagene, which extracts columns of genes from supplementary tables. Genes are given as human symbols even where the study used another organism, and not in the table's order.

Genes (187): CXCL10, IFIT2, KLRB1, OAS2, BUB1, NCAPG, EOMES, GPR183, IFIH1, TIMM10, HP, CDCA7, IFI44L, DEFA3, CENPM, IFIT5, IL7R, FCRL5, PARP14, EIF2AK2, DEFA1B, ZDHHC19, BACH2, OAS1, CDC20, CACNA2D3, EPSTI1, GBP5, MT1G, SAMD9, OASL, TMEM119, CDT1, OLFM4, MT1F, RCAN2, RTP4, SIGLEC1, LAG3, LRRN3, MT1A, GZMA, KDM5D, ELANE, TRIM6, ACTA2, ISG15, PARP12, CMTM8, MVB12B, TCEA3, SPOCK2, HELZ2, CD4, IFNG, H2BC5, TYMS, FHIT, FCER1A, FCER2, MSC, IFIT3, TGFBI, SLC16A10, MT1E, SAMD9L, PID1, OAS3, IFI44, LGALS3BP, TIGIT, IFI35, CD160, PDCD1, TNFRSF25, CNTNAP2, ANKRD22, PTTG1, IFITM3, LTBP3, GALM, CACNA1I, ID3, EPHX2, CCL2, CRIP2, GINS2, CCNB2, CD38, CLDND2, MT2A, SORBS3, KIAA1671, KLRG1, CCL4L1, CDC45, HES4, MOV10, TSPAN18, ABLIM1, PI3, RPS4Y2, CD8B, LY6E, APOBEC3H, MMP8, PRC1, FBXO6, BATF2, AURKB, CD8A, ZBP1, C1QB, GBP4, FCRL3, RTN1, PATJ, CD40LG, OTOF, BPI, SPATS2L, TK1, MAN1C1, HERC5, MX1, SCO2, RPS4Y1, RNF213, DHX58, LAP3, IFIT1, TOGARAM2, CCNA2, IFI27, TMEM44, NUSAP1, LDLRAP1, RSAD2, NSG1, MT1H, CEACAM8, CCNA1, DDX60, JSRP1, CHI3L2, CDCA5, HERC6, DEFA4, UBE2C, XAF1, HOXC4, NR3C2, RNASE3, USP18, MPZL1, CCR7, TOP2A, CKAP2L, EPHA1, LEF1, PRKCA, TNFAIP6, NKG7, LDOC1, CMPK2, EPHB4, PATL2, MAL, CCL5, SCD, DBNDD1, AXIN2, SERPING1, IFI6, IRF7, TXK, MCOLN2, TARP, LAMP3, GBP1, HBZ, KRT72, IFNLR1, TXNDC12, ZNF395, GZMH, TSHZ2
Column: 12985_2026_3243_MOESM1_ESM.csv--GeneSymbol

Genes (54): BATF2, LY6E, MX1, OAS2, IL7R, RSAD2, IFI44L, TIGIT, OAS3, RTP4, MT2A, IFI44, IFNG, ZBP1, GBP4, TNFAIP6, LAP3, PARP12, PDCD1, DDX60, IFIH1, GALM, CD38, CXCL10, MSC, IFI27, CCL5, SERPING1, USP18, IFIT3, IFITM3, BACH2, CCR7, LAG3, HERC6, EIF2AK2, IRF7, DHX58, IFIT2, EPSTI1, OASL, LGALS3BP, KLRG1, CMPK2, XAF1, GZMA, CCL2, NKG7, IFIT1, ISG15, EOMES, PARP14, IFI35, SAMD9L
Column: 12985_2026_3243_MOESM2_ESM.csv--x

Genes (22): TNFAIP6, CCL2, CCR7, RTP4, GALM, MSC, IL7R, CXCL10, LGALS3BP, IFNG, LAG3, MX1, EOMES, IFIT2, GZMA, KLRG1, LAP3, TIGIT, CCL5, PDCD1, EPSTI1, IFI27
Column: 12985_2026_3243_MOESM5_ESM.csv--symbol

Genes (36): TIGIT, EPSTI1, SAMD9L, LGALS3BP, CCL5, OAS3, LY6E, MSC, NKG7, RTP4, USP18, IFI27, IL7R, DHX58, MX1, IFI44L, IFNG, ISG15, IFIT1, LAG3, RSAD2, HERC6, PARP12, CCR7, OASL, OAS2, CMPK2, IFI35, IFIT3, ZBP1, PDCD1, DDX60, IRF7, EIF2AK2, XAF1, IFI44
Column: 12985_2026_3243_MOESM6_ESM.csv--symbol

Genes (13): PDCD1, IFI27, RTP4, EPSTI1, LAG3, MX1, CCR7, CCL5, LGALS3BP, TIGIT, MSC, IL7R, IFNG
Column: 12985_2026_3243_MOESM7_ESM.csv--x

Paper: PMC13632125
